Paper: PMC2766255
Source: Rummagene, which extracts columns of genes from supplementary tables. Genes are given as human symbols even where the study used another organism, and not in the table's order.

Column: pone.0007651.s005.xls-Summary_Table-Gene_Symbol
Caption: 29 statistically significant pCs (designated pC-KD1 - 29) within the above list (Figure 4) (**Table S4**)  Physical clusters of genes expressed in Keratinocytes during differentiation(0.06 MB XLS)  Click here for additional data file
Genes (123): KLK7, SPRR3, AKR1C2, IRF6, SLC20A1, MT1G, S100A9, CA12, IMPA2, IL1A, SCHIP1, HLA-B, KRT8, KRT19, KLK6, IL37, ALOX12B, PAM, PDZK1IP1, ARL4C, HERC1, MICB, SPRR1B, FLG, DSG2, DSG3, CCHCR1, KLK11, MT1H, KRT16, EPHX3, HACL2, SH3BP4, IDE, MET, GINS2, JUP, S100A7, EBNA1BP2, SIGLEC6, FN1, KLK10, MT1X, AP1G1, MYOF, ALOXE3, MT2A, CDSN, KRT23, KRT2, DSC1, SERPINB4, CALML3, BTG1, SLC2A1, UGT1A10, G0S2, EIF1, CIDEA, KRT15, ELOVL1, KIF11, SPRR1A, PI3, AKR1C1, H2AC6, SLPI, CAV1, SMC4, IVL, IL36G, CAV2, LAMB3, CLCA2, CYP2C18, KRT1, DCN, NOTCH3, GSE1, ATIC, PGLYRP4, CYP4B1, KLK8, SERPINB7, SERPINB3, DDAH1, SCEL, LCE2B, KCTD12, TGFBI, CLCA4, SPRR2B, KIAA0513, CCN1, SERPINB2, CALML5, ABCA12, CEP55, SDC4, KRT10, KLF6, IL1RN, PSORS1C1, KRT4, CXCL14, MICA, TES, S100A8, DSG1, TUBB, DSC2, AKR1C3, S100A12, MED8, IER3, IL1B, ALOX15B, H2BC5, CRCT1, MACROH2A1, KLK13, DUSP6, DSC3

Column: pone.0007651.s007.xls-Sheet1-Gene_ID
Caption: We therefore identified differentially expressed genes with a GO annotation for calcium ion binding (**Table S6**)  Calcium binding genes genes expressed in Keratinocytes during differentiation(0.02 MB XLS)  Click here for additional data file
Genes (71): CALM2, CYP27B1, CDH3, NID2, VLDLR, GSN, SPARC, S100A8, PLA2G4B, ADGRE2, AGRN, ATP2B4, DUOX1, ITSN1, CALML5, MMP1, CAPN2, TGM3, VSNL1, CELSR2, CALB1, F2RL1, SLC25A24, DSG1, ANXA9, ANXA3, DUOX2, LDLR, FBN2, THBS1, S100A10, JAG1, S100P, PDP1, CALU, NOTCH3, S100A12, PLCD1, DSC2, ANXA1, TGM1, MACF1, PRSS2, MCC, PPP2R3A, ANXA2, FXYD5, THBD, NOTCH2, PLSCR1, CALML3, DSC1, ACTN1, S100A9, RHOT1, FSTL1, PROS1, SNTB1, DSG2, THBS2, CLSTN1, DSC3, DNASE1L2, SRI, ASPH, DSG3, S100A7, GAS6, PCDH7, PPP3CA, PRRG4

Column: pone.0007651.s002.xls-Summary_Table-Unnamed_3
Caption: [3] to group these 1,282 transcripts into 11 discrete and stable clusters (Figure 2) (**Table S1**)  Table of gene expression clusters(0.26 MB XLS)  Click here for additional data file
Genes (1091): FERMT1, PNRC1, ALOX15B, ADCY7, MYH9, CTNNAL1, SUCLG1, CCND1, AREG, AK1, MMP1, RAB25, TM9SF4, ZNF93, ABHD4, ST6GALNAC5, F3, RRM1, TRIP10, TUBB, RORA, ARL4A, VILL, CKS2, SMARCA1, MEST, HTRA1, ZNF91, DPYSL2, EVPL, LOXL2, FEZ1, ARHGEF3, FHL2, NDC80, BLNK, LCN2, NFIL3, PRDX2, CSE1L, SERPINB4, HMGA1, ACOT11, ASAP2, TMPRSS11E, GSTA4, ME1, PLAU, RBBP7, ADGRE2, MACROH2A1, MRPL12, OSR2, ASS1, FJX1, LGALS7, S100A10, PLA2G7, PDIA4, EXOSC8, CTH, IFITM3, PYGB, CTBP2, CFLAR, ADGRA2, HDGFL3, EIF1, WSB1, PEPD, OASL, KDM3A, VEGFC, ALDH1A3, SLC16A3, NPM1, BCL7B, CLCA2, CST6, PRCP, LIPA, SPRR1A, SLC35D1, HSPD1, AKR1C2, DNAJB6, CYB5A, HOMER2, PPARA, PROS1, POLR3K, SOS1, XRCC6, TGFBI, TRIP13, KRT1, ACTL6A, PCYT2, CD99, SRSF6, HACL2, EPAS1, TGM3, CRYAB, DLX5, PTDSS1, SERPINB3, KPLCE, PMAIP1, CLDN7, ACAT1, ANK3, WNK1, ILF3, RARG, DVL2, AKR1B10, HLA-B, LDLR, IL33, GHR, TPD52L1, BZW1, ADCK2, RAC2, IVL, THBS1, F2RL1, S100A7, LASP1, SERPINB2, NAP1L1, AP2B1, IGFBP7, SLC67A1, LDHB, FABP7, KPNA2, G0S2, LAMC2, TUFT1, NOP53, YLPM1, SLC6A8, CHST15, OXCT1, HSPA8, MCC, CTPS1, BSPRY, INHBA, HAL, PKM, ME2, KLK11, RHEB, PRC1, FN1, STYXL1, PALM2AKAP2, USP1, SLC7A1, BUB1, TALDO1, CALML5, ITGB1, NME1, HNRNPA2B1, SRPRB, HLA-F, CLSTN1, HK2, NUP205, KLK10, DSG3, ENTR1, FABP5, DSG2, BLCAP, ACOT7, CDC6, MYOF, BHLHE40, SLC2A3, G6PD, ETFDH, FHL1, TCN1, DEGS1, GBA1, GINS2, SOCS2, NOL7, KCTD12, FAM153A, STX12, AMIGO2, CSRP1, KLF5, SLC39A6, BBLN, NDRG1, SERPINB13, IRF9, ZNF185, HNRNPR, EMP2, RRM2, CDCA8, ANP32E, SNW1, MICB, ITSN1, SLPI, PRDX3, SLC38A2, DLC1, BBOX1, EBP, ABLIM1, SNAP29, KRT4, FST, ANXA3, MT1H, MCM10, DHX9, CDK2AP1, G3BP2, ACO2, THBS2, F2R, GSE1, GAPDH, ERBB3, ANAPC7, ACTB, SDC4, PRMT1, SORL1, LPXN, NF2, ADAMTS1, AMACR, CYP4B1, LMNB1, SPINK5, ATP7A, HLA-G, G3BP1, UBE2S, MSH6, ABCC4, DEFB1, CYB561, MTX1, ADAM9, SELENOW, ARFGAP3, CXCL14, BAG6, INSIG1, ALDH3A2, KLK6, ATIC, BUB1B, FKBP1A, PTGES2, PDLIM1, GJB3, SRSF3, CRCT1, ASPH, PCLAF, ALDOC, EEF1E1, CCT2, IFIT1, SLC30A1, HNRNPDL, DDAH1, IL18, H1-2, HSP90AB1, CHST6, ACOX1, KIF11, IZUMO4, ITM2B, CCNA2, PPIF, ITPK1, KRT10, KARS1, CCT4, SULT2B1, CAVIN1, POMP, IRX5, YWHAH, NSF, RIOX1, SNRNP40, DNM1L, NEK2, JUP, SCYL3, HYAL1, ACTN1, AXL, C21orf91, BNIP3, TFPI2, HSD17B10, GADD45GIP1, ATG2B, CDKN3, SLC2A14, AHNAK2, GTPBP2, SRPX, FOXD1, TGFBR3, SLC25A17, TNFSF10, BMP2, ZFP36L2, ADH5, HOXA9, HSP90AA1, NDRG2, AMMECR1, PRSS3, ZYX, ZKSCAN1, IFNGR2, IMPA1, UGT1A10, EIF2B2, RAI14, TAF2, EFS, IDE, H2BC12L, SPRR1B, EBNA1BP2, DLGAP5, UROD, CELSR2, SLC7A5, ZNF146, ITGB6, TUBA1B, MYCL, LCE2B, TAGLN, NOTCH2, SLC9A2, HYPK, PTGS2, HADH, PLEK2, TST, TBC1D22A, CCN1, RRAS, ARL5A, DUOX1, DCPS, ZEB1, DDX18, MCM7, ANP32B, MALL, PPRC1, SLIRP, CARD10, HSPB1, LY6G6C, PARK7, GOLGA7, CAV2, SERTAD2, UPP1, IL36G, NME6, GSDME, NIPSNAP2, EIF3F, IL1A, COL4A1, CLCN3, MET, TRA2B, ID1, ENSA, GALNT2, DKC1, NRP1, DHRS4, GSTM2, OSBPL10, VAV3, PPP4R1, KRT2, GCLM, RFC3, IL20RA, LY6D, PRRG4, DSP, CENPF, H2AX, RNF103, POLG, H2BC5, KLHL27, CDSN, CD55, PPP2R3A, POR, SMTN, PARP1, TBC1D3, FNDC3B, ALDH3B2, PAICS, CTSD, MX1, FLII, KRT8, CDC25B, WDR1, TYRO3, SET, ERO1A, CDC20, CHRNA9, YARS2, WBP1L, ABCA12, SACS, DNAJC9, PPP1R7, RHCG, ECT2, UBL3, EPS8L1, DHRS1, CYB5R2, PLOD2, RRS1, PLPP1, ADD3, MTSS1, KLF6, PLAGL1, FTL, KCMF1, SCNN1A, CEP55, THBD, EMG1, SKP2, DKK3, ASAP3, TM7SF2, WDR26, SIGLEC6, HAT1, MCM2, LAMB3, AADAC, FAM162A, SPRED2, ARMCX2, AGRN, IRF6, RIT1, HMGXB4, TOM1, CEP104, GPX1, VSNL1, ADGRG1, CCDC85B, SMURF2, SLC20A1, IFI30, FGFBP1, SLC2A1, PDZD2, GLRX5, ATP1B1, FSTL1, MACF1, ANXA9, LAMA3, VEGFA, ACOT13, CSTB, MCUR1, SRSF2, SPON2, SNAP23, MTMR3, PIM1, PRMT5, ERBB2, MPZL2, PTHLH, FIP1L1, PXDC1, COL4A2, SCEL, BFAR, DUT, ALDH3A1, AURKA, ATP6AP1, CEBPA, GABARAPL1, DNAJC10, PPL, AKR1C1, KRT7, ADGRL1, PPP3CA, TGM1, HSPH1, GGCT, NPEPPS, EPB41L3, PIGC, ADORA2B, SCPEP1, DUSP1, KDM5B, TES, TRAM2, SCNN1B, DBI, TM4SF1, RECQL, VDR, HIP1R, ADM, FOXN3, SNRPG, IL1RN, GPR137B, GABARAPL2, EML1, MAPK3, TSC22D1, FAM120A, DCN, MICA, TRIM23, BNIP3L, DSC3, OPN3, ACP5, AURKB, MKNK2, AQP9, AP1G1, CCSER2, HTATIP2, LIPG, SH3BP4, DCPH1, ALDOA, TNFRSF25, CALM2, SFRP1, MYT1, UMPS, NETO2, COL1A1, SH3BGRL, NASP, RBP1, NGLY1, ARTN, TMEM14B, EIF4EBP1, SMC4, ATP6V1A, BTBD1, TIMP3, RPL30, MFAP5, ANO1, POF1B, GSN, GLRX, MAFB, SORT1, DSC1, PXMP4, SOX9, RRP15, PLCD1, S100A8, NRBF2, MAP2K1, BTG2, NAGK, RTN3, CIDEA, STOM, GM2A, P4HA1, AQP3, PRSS8, PRNP, GPNMB, PRDX6, JAG1, ZNF292, SNX7, SLC6A14, AKR7A2, NMU, ATP2B4, ALDH2, ACSL1, LRRC8D, BANF1, PGK1, TACC2, IL22RA1, PLA2G4B, DSE, CYP27B1, HSPE1, STMN1, NRG1, PPIB, EGR3, ELL2, MSN, KRT19, FNTB, RASA1, CYP2C9, SCHIP1, UAP1, SPRR2B, BCL11A, LGALSL, PLK4, PPME1, BCL6, HCFC2, TTF2, MED8, SRSF7, LEPROTL1, SERPINB7, HNRNPAB, CDC123, MXI1, RNF39, ZSWIM8, EPCAM, TGFBR2, DUSP5, NOTCH3, CYCS, H2AC18, PLIN2, MCM5, MT1G, CLIC3, TXNIP, LAP3, PGLYRP4, EGLN3, ETV5, MMP10, RBBP8, MCM4, PEA15, LBR, GLTP, MYC, HERC1, BDH1, S100A9, H2BC12, DOP1B, NOP56, CCT8, ELAVL1, PCF11, S100P, PSMG1, TRIM29, HMGB3, CA9, SAT1, BICD2, ARID5B, PAM, PXDN, CDKN2B, HNRNPD, IFITM1, OGA, LDHA, BAG1, U2SURP, CTSH, FAM149B1, CES2, NEFL, LAMP1, FAM8A1, KLK7, RGS2, CCNB1, H2AZ1, PWP1, KIAA0513, MCM6, TPM1, TNFRSF12A, CA12, CHEK1, PI4KB, CCHCR1, MINPP1, TBC1D8, HMOX1, CALML3, CDA, ITGA6, C1QBP, ITGB4, NSG1, CREG1, SLC39A2, PCNA, PTK6, ELOVL1, DKK1, WNT5A, ABHD5, GBP2, SH2B3, ATP6V1C2, TRIAP1, TDP2, CEBPB, CLDN1, C1GALT1, SLC10A3, SOD2, HPSE, HMGB2, ANXA2, ENO1, CTSV, ABCG1, PDZK1IP1, AASDHPPT, TIAM1, KRT15, TGFB1, PTGS1, H2BC21, ASPM, EPHB3, ARHGDIA, CERS2, SSB, PRDX1, KRT16, SP110, ARHGDIB, ATP6V1G1, GJA1, SRSF1, ARHGAP32, EMP1, SPARC, INA, ACAA2, SLC5A1, DNASE1L2, PHTF2, CXCL1, PLK2, RAB11A, GAS6, MAF, DUSP4, TRIM16, PBK, MICAL2, CKS1B, PEG10, PI3, PHLDA1, PHGDH, RHOT1, TNFRSF10B, ABHD6, DHRS9, SPIDR, MBNL2, CSNK2A2, NUSAP1, KAT2B, RFTN1, SLC16A1, PLEC, ISG15, LGALS1, ALOX12, RRAD, SSRP1, MCM3, LRRC59, HADHB, TIGAR, ATG3, IL1R1, MAP2, STEAP1, ALOX12B, IFITM2, KLK8, SRM, APOB, CCNG2, CSTA, NID2, PDP1, ATP10B, BLMH, ITGA3, TYMS, ELOVL4, NOD2, GLS, ITGB5, PCSK6, PPP1R3C, CRABP2, SLC16A7, AKR1C3, IL37, PROCR, ACTG1, GSTO1, TMPO, DCTPP1, SMS, CALU, AMOTL2, ADAP2, ATP1B3, PKP2, PFDN2, LYPD3, CCT5, ITGA2, S100A12, HLA-E, GNAL, VEZF1, DSC2, SNAI2, LIMA1, TNFRSF6B, CSGALNACT1, DUOX2, TMEM59, LDOC1, UPK1A, ZWINT, CPM, CYP2C18, NQO1, RNASE4, ADAM10, GPX3, TNPO1, MAPK13, B3GALT4, YBX3, KRT23, AVPI1, DEK, INPP4B, SASH1, CTSA, ADGRL2, PFN1, UPK1B, CENPE, TTK, DNAJB2, RUNDC3A, MAD2L1, RGL2, HOMER3, FLG, ORC6, FOSL2, PTMA, SNRNP27, PSORS1C1, EPHX3, SLC19A2, LHFPL6, NOLC1, CAP1, SPRR3, IFI44, ANGPTL4, PLD3, RPL18, OTUB2, NEBL, PKP1, KLF3, CITED2, ATP12A, SHCBP1, VAMP8, CAT, TECR, MGLL, SDCBP, ZNF117, PTTG1, PYGL, ARL4C, HSD17B4, NLRX1, MT2A, ELK3, HYOU1, NSD2, ACOX3, ST3GAL6, DCBLD2, SNTB1, IER3, HPGD, DOCK4, UBE2G2, PAK2, CDH3, NFIB, AZGP1, EPB41L2, HSPA4, EPHX1, DUSP6, CBR1, PCDH7, ACOT9, VAMP2, IMPA2, LMBRD1, ZBED2, MT1X, PRSS2, HBP1, KLF4, CNN3, PLAT, CA2, CD59, CPT1A, FBN2, MOCOS, SRI, CALB1, RRP1B, FXYD5, NT5E, XPC, BTG1, DDX21, KIAA0232, RABGEF1, KLK13, CAV1, KIF14, RAB5B, NCDN, RBMX, ECH1, ABCA5, SLCO4A1, VLDLR, WASF2, HSPB8, SNCA, CLCA4, EPHA2, SERPINE1, ANXA1, GABRE, NUCLEOLIN, MELK, EPHB6, FSCN1, SERPINE2, PTPN21, FLNB, TTC39A, NR2F2, VGLL1, CDCP1, CDKN1C, RXRA, TOPBP1, FA2H, AK3, AMD1, CYP4F3, RFC4, SPRY4, TOP2A, DNAJC2, DSG1, ATP6V0D1, SERPINB1, FEN1, EXPH5, HIC2, NIP7, ODC1, BASP1, CUL4B, ETHE1, SEC23A, DUSP7, SNRPB, ADAM8, DUSP22, TLE3, KIF13B, ALOXE3, LRPPRC, CASP7, SNRPD1, IL1B, PPARD, ATP10D, MSX2, MTHFD2, CD24, PDGFC, GATA3, SMPDL3A, EXOSC9, AKTIP, GID8, ATP6V1B2, HMGB1, LAPTM4B, HMGA2, WDFY3, SEMA4D, CXCR2, FADS1, PPIC, LTBP2, TPX2, LRP10, OAT, RRAGA, SLC75A1, VIM, ARG1, HILPDA, PLSCR1, CAPN2, RNF128, NCOA4, ATAD2, PFKP, EMP3

Column: pone.0007651.s003.xls-Transcription_factor_motifs-Highest_Ranked_Transfac_Matrix_Match
Caption: transcription start sites relative to a background set of approximately 26,000 human promoter sequences (**Table S2**)  List of transcription factors(0.25 MB XLS)  Click here for additional data file
Genes (68): ZIC2, DBP, PEBP1, PPARA, PAX1, POU3F2, VDR, XBP1, TCF4, SMAD3, EGR2, E2F1, NR6A1, PDX1, RUNX1, TEAD2, REPIN1, GATA1, TP53, DEAF1, BACH1, IL6, ATF3, PAX6, ZBTB14, SRF, KLF12, MSX1, IRF2, STAT5A, HOXA4, PBX1, TEF, MTF1, MZF1, AIRE, HSF1, MYC, EGR3, STAT3, SP3, TLX2, HIF1A, BACH2, NKX2-1, TCF3, YY1, HNF4A, AHR, PAX5, NF1, HNF1A, SOX5, CREB1, SP1, ZNF143, MAZ, POU6F1, TAL1, GTF3A, ETS2, ZIC3, IRF1, GATA4, AR, E4F1, ELSPBP1, LEF1

Column: pone.0007651.s003.xls-Text_Mining-Unnamed_0
Caption: transcription start sites relative to a background set of approximately 26,000 human promoter sequences (**Table S2**)  List of transcription factors(0.25 MB XLS)  Click here for additional data file
Genes (59): DEAF1, HSF1, MZF1, XBP1, NKX2-1, POU6F1, CREB1, ATF3, AIRE, YY1, TEF, KLF12, LEF1, ELSPBP1, DBP, NR6A1, SMAD3, HIF1A, MSX1, IL6, MAZ, SP1, E4F1, SRF, ZIC2, PDX1, GATA4, ETS2, RUNX1, PAX5, AHR, POU3F2, SOX5, MYC, NF1, TLX2, REPIN1, STAT5A, PPARA, IRF2, HNF1A, MTF1, VDR, TCF4, IRF1, BACH1, PBX1, TEAD2, STAT3, ZBTB14, BACH2, PEBP1, TAL1, PAX1, GATA1, GTF3A, ZNF143, TCF3, PAX6

Column: pone.0007651.s003.xls-GO29_Transcription_Factors-ENSG00000148516
Caption: transcription start sites relative to a background set of approximately 26,000 human promoter sequences (**Table S2**)  List of transcription factors(0.25 MB XLS)  Click here for additional data file
Genes (49): PPARA, SOX9, EGR3, DLX5, VEZF1, RORA, KLF3, ZFP36L2, CREG1, CEBPB, ELK3, MSX2, NFIL3, NR2F2, BCL6, VDR, HOPX, FOSL2, RXRA, HTATIP2, PTTG1, MYCL, MYC, BTG2, ZNF506, TRIM29, ELL2, CITED2, HMGB2, POLR3K, KLF5, IRF6, MAF, YBX3, KDM5B, NOTCH2, TGIF1, GATA3, DEK, BHLHE40, NFIB, RARG, HMGA1, HOXA9, KLF4, SP110, PPARD, HCFC2, IRX5

Column: pone.0007651.s003.xls-GO29_Transcription_Factors-TCF8
Caption: transcription start sites relative to a background set of approximately 26,000 human promoter sequences (**Table S2**)  List of transcription factors(0.25 MB XLS)  Click here for additional data file
Genes (49): KLF3, IRX5, CEBPB, DEK, PPARA, BHLHE40, HTATIP2, NFIL3, YBX3, KLF4, RORA, ETV5, RXRA, ELL2, PPARD, VEZF1, SP110, KDM5B, POLR3K, BTG2, BCL6, MYC, CREG1, HMGB2, KLF5, IRF6, HOXA9, MAF, NFIB, NOTCH2, VDR, FOSL2, ZNF93, TRIM29, DLX5, NR2F2, ELK3, CITED2, RARG, PTTG1, GATA3, MSX2, HMGA1, EGR3, HCFC2, ZFP36L2, SOX9, TRIM16, MYCL

Column: pone.0007651.s008.xls-OMIM-BMP2
Caption: our SAM list identified 19 conditions, including 14 single gene disorders affecting the skin (**Table S7**)  OMIM list of disease-associated genes expressed in Keratinocytes during differentiation(0.05 MB XLS)  Click here for additional data file
Genes (122): PRNP, HAL, CTSA, ENO1, MSH6, NF2, NQO1, GJA1, ATP7A, SLC5A1, TGFBI, CYP2C9, NOD2, NPM1, RASA1, DEK, SNCA, MSX2, HMGA2, CPT1A, CSTB, CYP2C18, FTL, AK1, PLA2G7, MOCOS, MYC, ASS1, ARG1, DKC1, LDLR, HMGA1, LAMC2, PEA15, PROS1, UROD, LDHA, CCND1, SOX9, TGFBR2, POF1B, BTG2, ETFDH, LIPA, PEPD, RGS2, HADHB, PLAT, PARP1, MCC, SCNN1B, LTBP2, G6PD, GSDME, UMPS, KRT2, CYB5A, TGM1, JAG1, CAT, PYGL, PKP1, ELOVL4, VDR, OAT, LDHB, KRT10, TST, CTH, CD59, S100A9, KLF6, SERPINE1, ALDOA, XPC, FBN2, GHR, THBD, SLC19A2, ITGA6, CA2, CEBPB, SMS, ACAT1, NOTCH3, SLC2A1, BCL6, CYCS, UGT1A10, SOS1, TPM1, KRT1, NPEPPS, CYP27B1, EPHX1, KRT4, APOB, DLC1, KRT16, CDKN1C, ITGB4, HSD17B4, LAP3, GBA1, SLPI, MXI1, PRSS2, ALDH3A2, SMTN, MET, ITGA2, PLEC, NRG1, EBP, OXCT1, STOM, PTHLH, TIMP3, ERBB2, COL1A1, PGK1, FN1

Column: pone.0007651.s008.xls-OMIM-ENSG00000125845
Genes (123): APOB, POF1B, CCND1, PLEC, STOM, EBP, CYP2C9, PEA15, SOS1, CYP2C18, CSTB, PTHLH, CD59, KRT1, PROS1, RASA1, PLAT, NPEPPS, ITGB4, LAP3, BTG2, LDHB, LDHA, SCNN1B, GJA1, KLF6, CAT, SLC19A2, DKC1, FN1, KRT10, KRT4, UMPS, SLC5A1, PRNP, MCC, HADHB, ERBB2, PEPD, PGK1, MSX2, MOCOS, ARG1, PARP1, MSH6, PYGL, CTSA, DLC1, AK1, GHR, TST, THBD, SERPINE1, MYC, HMGA2, SOX9, BCL6, UROD, LTBP2, HAL, GBA1, ENO1, NOTCH3, CPT1A, ITGA6, OXCT1, S100A9, JAG1, GSDME, KRT16, TPM1, SLPI, CA2, CTH, MXI1, CYP27B1, RGS2, TGIF1, TIMP3, FBN2, SMTN, XPC, KRT2, ETFDH, CYCS, ASS1, CYB5A, NOD2, UGT1A6, PLA2G7, NRG1, HSD17B4, VDR, DEK, MET, NPM1, TGM1, FTL, RAB11FIP1, ELOVL4, ALDOA, LIPA, CDKN1C, SMS, TGFBI, ACAT1, CEBPB, G6PD, NF2, HMGA1, ITGA2, EPHX1, SNCA, NQO1, OAT, TGFBR2, PKP1, COL1A1, LAMC2, ATP7A, SLC2A1, ALDH3A2, LDLR

Column: pone.0007651.s008.xls-Skin_Diseases-Gene
Genes (9): ATP7A, PLEC, COL1A1, LAMC2, XPC, RASA1, TGM1, PKP1, FN1

Column: pone.0007651.s006.xls-Summary_Table-Gene_Symbol; pone.0007651.s006.xls-Raw_Data-Gene_Symbol
Caption: re-epithelialisation during wound healing. Genes with immune-related functions also declined as the keratinocytes developed (**Table S5**)  Immune genes expressed in Keratinocytes during differentiation(0.10 MB XLS)  Click here for additional data file
Genes (35): ARHGDIB, F3, IFITM3, MICA, IFITM2, IL37, MICB, MX1, GBP2, CXCL14, CXCL1, ISG15, IL18, TNFSF10, HLA-E, AZGP1, IL1B, HLA-B, EXOSC9, IFIT1, HLA-F, C1QBP, OASL, IFI30, CD59, IFITM1, BLNK, IL1R1, IL36G, IL1A, HLA-G, DEFB1, AQP9, PXDN, CD24

Column: pone.0007651.s006.xls-Raw_Data-Ensembl
Genes (23): GBP2, IL1R1, AZGP1, BLNK, IL1A, IL1B, PXDN, IL37, CXCL14, MX1, IFIT1, IL36G, F3, OASL, CD59, IL18, EXOSC9, CXCL1, ARHGDIB, TNFSF10, AQP9, C1QBP, DEFB1
